Paper: PMC12480867
Source: Rummagene, which extracts columns of genes from supplementary tables. Genes are given as human symbols even where the study used another organism, and not in the table's order.

Column: 41431_2025_1915_MOESM1_ESM.docx-0-Gene
Genes (6): SPEN, POMT1, MMP2, NPHP4, SPG11, ARL13B

Column: 41431_2025_1915_MOESM1_ESM.docx-2-Gene
Genes (5): PRKAA2, MMP2, C18orf54, PRAMEF12, DRAXIN

Column: 41431_2025_1915_MOESM1_ESM.docx-3-Gene
Genes (5): ABL1, GPR176, POMT1, SLC26A1, TTC6

Column: 41431_2025_1915_MOESM1_ESM.docx-4-Gene
Genes (7): SPEN, BRF2, PLEKHN1, CLCN5, CDK11B, NPHP4, TMEM8B
